Paper: PMC7587992
Gene lists read by software from the paper's tables and supplementary files (Rummagene). Names were converted to human gene symbols, whatever the organism studied; row order is not kept.

Column: aaem-8-e64.nxml--Unnamed_0
Caption: Characteristics of reported cases are summarized in **table 1**  Characteristics of reported casesC1C2C3C4C5C6C7C8C9C10
Genes (8): C12orf57 C2 C3 C4A C5 C6 C7 C9
